Paper: PMC12721125 (part 44 of 164)
Source: Rummagene, which extracts columns of genes from supplementary tables. Genes are given as human symbols even where the study used another organism, and not in the table's order.

Column: peerj-13-20467-s006.xlsx-c5_go_v2023_2_Hs_symbols-Unnamed_106
Genes (1427): CRKL, CAMK1G, FCN2, MTMR9, NFE2L2, INPP5F, FOXN1, KCNN4, LEPR, FMNL2, DRP2, NTF4, TFAP2B, LCA5, DVL1, GJB1, CLDN18, CH25H, PMAIP1, WNT10B, RNF125, IFNA16, TAPBP, EPS15, COMMD1, FOXA1, RNF41, RPS17, KAT7, IL7, RACK1, KCNH4, BAK1, ELSPBP1, PTPRJ, PRCP, TSPO, MTMR6, SSB, CEP250, BECN1, EML4, SAA1, IL6ST, CBLB, ATP6V1H, SLC17A4, PTPRN2, DNAI4, PTX3, FETUB, KCTD17, SIRT1, MFSD2A, SULF2, PDHX, GDF5, WDR46, PLCZ1, HAX1, F7, ATP2C2, FXYD1, VPS54, PRKAG2, CRAT, CHRDL1, RNF168, IAPP, YWHAB, DLG4, USP49, TICRR, SRF, CHMP3, LTBP1, BRF2, GRINA, GABARAPL1, GPAM, DEFB124, ITIH1, CORO1B, LSM7, MGARP, SMARCE1, MYH6, ZP3, IL15, RIPK3, IER3, HOXD9, KASH5, DMRTA2, FOXP3, IQGAP1, SOS2, KRTAP10-7, PMM2, GAS1, DYNC1H1, MAP3K7, ENAH, ARTN, GHRL, LYPLA1, CALY, BEX4, FRMPD2, CCKAR, TNFAIP6, CX3CL1, CDC14B, PAFAH1B1, PRKCZ, CACNG7, TIFAB, FLII, MAPT, DDRGK1, C1QTNF1, IL2, CHRNA6, ANKH, SOSTDC1, RAN, THRSP, KCNF1, SOX9, DYNLRB1, CCL19, FGFR1, TEX15, PCK1, SLC39A3, WASHC1, ARL1, PLK5, TRIM62, BLID, TUBE1, FKBP8, ECHS1, SLC26A4, CTSV, CLPX, PITPNB, CFD, C4B, GIMAP4, CAPN10, MTM1, OR13C9, CA2, SLC26A3, KCNK2, LEF1, CD19, AQP1, TNFSF11, DNAJC2, GPR18, GNMT, NOMO3, TFE3, TRIM46, TRMT10C, NPR2, SUPT3H, RAB5A, CCT7, ATP7A, NAGLU, NDFIP1, LMOD1, PTPRC, SPTAN1, SOX3, ITGA1, RGS10, GTF2B, TRAM2, ALG2, MCM4, LGMN, WDR1, F2R, GNAQ, SPAG17, CALB2, FAM13A, RETN, USP19, MRPS33, CDY1, PURA, INHBA, GREM1, ALKBH7, BCAS3, JDP2, ARRDC5, TNF, PAX2, HLX, KLF9, MEN1, DFFA, PLCB3, SLC12A8, B4GALT5, C1QBP, TFPT, SERBP1, MAP3K20, CAMKK2, PROKR2, CTDP1, CD24, CLCA2, PLIN2, RAPGEF2, ASMTL, FHL3, EFNB2, NEU2, COL4A4, IRAK4, CDK5, LCMT1, ASXL1, IGFBP1, BNIP1, BRD2, PCSK9, CD38, NR2C1, LHCGR, NCK1, DSE, PLEKHM1, PAK1, CCL15, MAP2K4, HPX, FLOT1, EPCAM, PRKN, CHGA, PLA2G5, CARD16, SMAD1, EFNB3, CD44, ATPAF2, CHAT, ADCY8, SPTBN1, SDF2L1, STRA6, SHC3, IFT57, PITRM1, CEP63, TBX4, BAAT, TIAM2, BAP1, IL10, FOS, INO80, MTAP, FASTK, HAND1, EP300, FMN2, CPAP, RGS4, HBZ, CD86, PPP1R15B, HPS1, DGAT2, ZNF326, ATP13A2, HDAC2, DCDC2C, BABAM2, PEAK1, TRAF3IP2, MYLK3, BHLHA15, CPEB2, CCDC14, GRSF1, DMRT1, SLC2A4, CDADC1, CIB2, SMCR8, DNAH9, MYH10, MBIP, APH1B, SUMO3, YEATS2, CEP55, IFNA8, NEDD9, TEN1, TNFSF14, SLC4A4, BAD, LRP1, IL1RAP, CASP3, USP36, LRP2, AUNIP, NDUFS7, CEP120, SEMA4A, ITGB3, MYDGF, PML, PDK3, SMO, GRP, MYH3, PLD3, ATP5F1B, ING2, GALM, NUTF2, LTBP2, UCHL1, METTL16, GPLD1, FUT1, BRCA1, MAT2A, SYK, JAK2, PCDHB13, GBP7, F11, GBA1, INSR, CD300A, ZIC1, MAST2, CCR2, DNAAF4, ENY2, DKK3, RUVBL1, CNTN2, MYO1G, CHRNA1, TMEM102, FOLR2, ATR, WDR35, TNFRSF14, TSC1, JAK1, CLN8, STRIT1, SET, LIPH, HOXC8, CCK, NUDT8, MAP3K13, IFT54, GRIK2, COX14, EIF4EBP1, EGR1, SLX4, RAD51AP1, ETV5, PTPRD, DDX3X, FBXO43, BRCA2, MUL1, CRMP1, NSMCE1, BPNT2, NFKBID, MSX2, PCOLCE, DLX3, PLCB1, HNRNPA2B1, BPY2, MAD2L2, KCND2, KPNA7, DRD5, GLP1R, GPI, JUN, FABP1, TRIB1, CCL23, GLTPD2, PYDC1, CTR9, TPRG1L, NPR3, CD177, ATXN3, ODF2L, HMGB1, RPGR, CROCC, PKD1, FNIP1, PRMT3, HDAC3, FZD4, GRIPAP1, IRS2, NIT2, DRD4, IFNA17, RAC2, SLC5A8, CENPA, TAF8, FGF1, ATG14, TREM1, SERPIND1, TBX3, CSF3R, RAB43, MUC1, CRPPA, SCN3A, NDUFA6, CDK5R1, EMB, FOXP1, RNF152, TPK1, CEMIP2, EFNB1, RAB2B, RIPK2, PARK7, LMOD2, GOPC, NOS1AP, GNAT2, ZDHHC2, BBS9, FGF2, EFNA1, PRICKLE1, CHMP2B, CTNNB1, NEK2, GHRH, STN1, GAP43, IGFBP6, OAS1, P2RY6, DET1, CCBE1, NUP62, FADS2, SMAD3, FCER2, PARN, TRIM32, ATF4, CFAP263, ITGB5, PLCH2, IL17RD, MAF, IGF1, RASSF2, COL11A2, VASP, RAPH1, COG6, SRSF7, PFN2, CHRD, RASAL2, BMP7, STAT3, RNF207, ING3, KIF1B, PRMT5, ATG9A, CENPF, RAB13, SLC25A46, USP38, BTBD18, CDHR3, TAF11, DCSTAMP, NXF3, TMEM106A, CUL4B, GABRE, NUMB, MPHOSPH8, COL4A2, MYO1A, DEFA4, SLC36A1, BAIAP2L2, PLA2G2A, NDUFA9, CYBA, WDR45, RNF10, CDKN1A, SLC7A10, DROSHA, SMARCC1, PYCARD, LARGE1, NCAPG, POLR2L, MGAT5, CLEC7A, CDCA5, HEXIM1, NPY1R, SCRIB, PXK, C9orf72, EXT1, ZZZ3, HERC1, IL4R, CCDC120, FCN3, C12orf57, TIMM23, RPTOR, XIRP2, PER2, TGFBR2, MYO10, LRPPRC, LMBRD1, ALOX15B, KLK7, CPNE9, AMPD2, NF1, DCANP1, SLC27A2, CCSAP, FLCN, HECTD4, RFWD3, NHLH2, SLC4A7, SIL1, SOCS3, CFAP65, CDC25A, TBC1D20, EEFSEC, SERPINA4, MAPK1, EIF4G2, CYC1, UIMC1, NSG2, LRRC43, LIPA, COL4A1, INO80E, NUMA1, PRKCE, CD3E, HLA-DQA2, SHISA3, SDSL, SLC6A13, TAF6L, GRAMD1B, CDK1, MECP2, METTL2A, YBX3, ESRRB, PHF13, LHPP, CITED1, MCM7, NMI, CHRFAM7A, MAP4K4, DLD, KIF25, P2RX7, KCNQ4, SNX27, IL4, GNGT2, OR8H2, PIK3R1, DHRS7C, PHEX, NEURL1B, CAMK2D, HMGN1, PLEK2, SMPD3, DKK1, CLC, HSPA8, TAP1, TPCN2, SETMAR, CYP7B1, BMPR1A, ZDHHC12, RCAN1, NF2, KITLG, HOOK2, HMGCS2, NMB, SNRPN, STAU2, LIPF, OGG1, ZG16, ARVCF, MEAF6, CFHR3, POLE3, DNAAF3, LCE4A, PLEKHA3, CD4, RAB6D, GEMIN8, CRYBA1, FANCD2, SYNPR, MTOR, MPP2, TCF21, LYAR, RPS4Y2, GLMP, BIRC2, HEBP2, RTKN2, BUB1B, RALA, PPM1L, FTSJ3, TM9SF2, GLMN, ST8SIA6, SLC24A1, ERBB3, VSIR, CHMP4A, LTAP1, GSK3A, MCAT, NDP, RPL35, CCNL2, NUBP1, SDHA, FZD5, SPACA6, PRPH2, CBL, DGCR8, COXFA4L3, SLC10A7, LPCAT1, DTYMK, ASH1L, CENPI, USP7, HERPUD1, ATP2B1, LRRC4B, SEMA3A, CYB5D1, KCNQ1, SERINC1, PCDHA6, TPP1, UGT1A1, BAIAP3, PIF1, LSM1, BBS4, FOXA2, HBS1L, PRELID1, KIF5C, PRKCD, UGT1A3, MRPL23, SLC22A11, CCDC34, ACVR2B, TAF5L, EHD4, TTC36, SIRPA, GSK3B, IFT20, HTRA1, SELENOS, DCHS1, DNAJC19, HADHA, GJA5, PTGS2, RFPL1, HADH, EMP2, MYBL1, ELANE, TRAF6, ERBIN, RPL26, TLR4, TP53, ATG13, C5, SRPRA, RASL10B, TRMT112, CACNA2D1, CAV1, TRPM2, GLB1, CUX2, SPPL2C, SVIP, FIG4, CAV3, MST1R, ARHGAP35, ME3, UBASH3B, PRMT7, DIP2B, GPS2, SP100, POLR3K, AWAT1, HTR2B, CC2D1B, COL9A2, SUZ12, CACNB4, CDK18, MRGPRX2, ATP7B, CCL20, ATP5MG, PIM3, GRAMD2A, CREBBP, XCL1, PEX10, TIA1, CCL11, GALNT16, CDC20, TBX20, CXCL10, CAMSAP1, CHD8, ATP6V0A4, TAL1, EGF, MTURN, TTBK2, BCAP31, SNAPC5, CNTF, CDKN2D, WNT4, ATM, CDH5, DOLPP1, HAPLN1, WIZ, DAGLB, SCP2, E2F8, PDCD1LG2, PDCD4, GOLPH3L, SMOC2, SNAPIN, LZTFL1, FOXJ3, FMOD, CXCR4, TMPRSS15, LGR4, SMARCA4, SMARCD3, SNX10, PDK4, RAC1, RMND1, DRD1, FZD6, DCAF1, EPHA4, PPP3CB, CASP1, TNFRSF11A, STX1A, E2F3, TEAD4, EPHB2, COX7A1, TACR1, FST, CAMK2N1, GPRASP2, F2RL1, CLDN5, SLAMF1, OR12D2, RARG, ANGEL2, CREB1, FIS1, SNAP91, SIRT2, YTHDF1, DGKD, TBC1D10C, SCIMP, LTF, DHX36, CRB2, NOS1, BAX, PPFIA1, ORM2, DGKQ, SLC26A2, MTFR2, CDC16, CCNP, OGDHL, SLC71A1, TARDBP, KRT75, FPR2, JAG1, BCL2, SHLD3, CHRNA7, CAND2, FBN1, FBXL12, MC3R, MARVELD3, KIF23, ESF1, POMGNT1, SORBS1, LHFPL4, PTF1A, DPEP1, ATF6, AURKA, ATP6V1C2, ITGB1BP1, BTG2, SRPK2, SAPCD2, C11orf65, ARHGAP9, INS, SLC36A4, GATA2, RREB1, CSF3, VAPB, YBX1, ATP8A1, CHUK, DHX9, RRAS, PIERCE2, SMARCD2, PINK1, CDC42EP2, CPSF1, ARHGDIB, RNASE4, YTHDF2, PIK3CA, LAMTOR5, FKBP1B, NHERF1, WNT7B, PPEF2, PRPF40B, CDK5RAP3, PHKG1, CDK10, TUBG2, HDDC2, RAD21, MAP1B, LRP5, SLC38A9, MTA2, S100A10, CREB3, TGFA, ARFGAP3, BAMBI, CDH2, HLA-DQB1, KCNS3, DGKB, CCNE1, CYRIA, KANK1, LRRK2, TACR3, GH1, PCLO, CADPS2, ZNF692, RARA, RDH12, PHB1, FIRRM, ARL5B, UBE3A, KCNJ3, ZP4, NTNG1, SFRP1, LCP1, CATSPER3, CRACD, FHIT, LAX1, POLK, OR1S2, SLIT2, BSCL2, DYNC1LI1, TMEM108, PASK, SDE2, SIRT6, BATF, NTRK3, NKX6-1, EXOC7, BMAL2, MRPS34, ELP1, CNTN5, H2AC8, DIXDC1, THY1, CYP2D6, HTR2A, GGA2, SUMF1, CSK, SPPL3, PLA2G3, VEGFA, NLRP1, ITPKA, FOXB1, CD209, KCNH5, PSRC1, APPL2, LLGL2, TINAGL1, MYO18A, CRLS1, BHMT2, SNAI1, KBTBD13, PPP3R1, EPGN, PKD2, DYRK1A, KARS1, CFLAR, HLA-F, HEY2, DDX49, VPS33B, TREM2, KCTD18, BMP4, FADD, GHSR, PPP2R1A, CDX4, CCL24, KIF14, PVR, CLDN1, BARD1, NDRG1, RPL7, PPARA, PALS1, PDE2A, CHMP6, CUEDC2, IGFBP3, FEM1A, RNF169, SLC22A6, SLC17A5, SKI, HLA-DRB1, KANK2, ELL, B2M, PRR16, LYST, SLC27A1, RARRES2, JUP, CYFIP1, ATRX, VAMP2, PDGFD, POM121L2, NKX6-3, BRPF3, FGA, MIF4GD, PROX1, NEU1, SPRY1, DDT, FKBP1A, MAPK3, IFT81, IFI16, GRIA1, NDUFS2, TERT, ATP5PO, CCL2, RPS27L, KCNJ8, IL20RB, DLL1, RGS2, MBD3, KDM1B, LRRTM3, GGCX, NUCKS1, PTPN6, CSDE1, NSD1, PPP1CA, YTHDC1, GDE1, TOM1, CCDC22, SAFB2, PTGR1, ATP5MGL, GPER1, HBB, TAFA4, CD8A, FES, PTCH1, COX7A2L, CLN3, SLC39A12, HPRT1, GUCY1A1, C11orf97, ZMPSTE24, ASTL, ZNF365, NAIP, FFAR2, DMTN, EHD3, IL13, BAZ2A, MMP7, EAF2, CPS1, CCDC47, BTN3A3, IL5, SOCS5, KCNA4, ILK, EPS8L3, RMDN1, G3BP1, ITGA4, DOCK3, CLOCK, GH2, BMAL1, LACC1, BAG6, ZEB2, SPSB4, GATA6, METRNL, SPO11, BRSK2, TGFBR1, NGLY1, MSL2, ECE1, DCAF13, ARID5A, USP14, GALNTL6, IFIT5, AKR1B15, BAIAP2L1, PEX16, ADM, PGM5, CXCL1, NOTCH1, ATAD5, MKKS, COL23A1, CLSTN2, SLC25A16, OCRL, BFSP2, SDC4, DNAJB9, CD160, RNASE7, RBPMS2, RIPK1, IL12B, ORC1, RPL18A, HGD, TRIM28, AKR1C2, GNB3, SLC2A14, SLC8A3, PICK1, HIP1R, CDA, MAPK7, HLA-G, RFX8, MAP2K2, SERPINB2, TLR3, NLGN4X, VTI1A, CD84, FUT4, ITGAM, MEGF10, AXIN2, MAP3K14, MLXIPL, TTBK1, EFEMP2, MYO5C, USP32, NKD2, NKX2-5, CCN3, TMED9, NCKAP1L, GABRG3, RYR2, EFHD2, SLC32A1, MED12, C6orf120, NTM, CUL2, GRIN2B, CALCRL, PSMC2, GATA3, STOML2, CTNS, RAB2A, FBXO6, NDUFB6, RANGRF, AQP8, ST6GAL1, LDLRAP1, IFNA14, IL33, SORD, FGF16, CNR1, CXCL6, KMT5B, PYHIN1, PRKDC, LSM14A, MRNIP, FLNA, PTPRO, SHB, FARSA, PTPRS, PTAFR, SH2B3, PLAC8, DMPK, ARHGEF7, FGF20, ARIH2, LARP1B, DENR, NMU, DNASE2B, FXYD2, LRWD1, FGFBP1, SLC34A1, H4C12, PTK2B, CPLX2, ITCH, HNF4A, GATD1, TRIOBP, CHRM2, XPO4, HNRNPU, ASCC1, GCNT2, ATCAY, BNIP2, SMARCAL1, ARMH4, SOD2, HUS1B, DLG1, CNN3, KCNIP1, OR1F1, PHACTR4, PDXK, MAFF, CD96, PPP1R14D, SYP, CCP110, PHLDA2, FEM1B, ZFPM1, SLC25A25, NOG, LANCL2, DDR2, CSF2, NIN, NSG1, CTSC, NFIB, MARK2, MTIF2, IL6, NPPA, WASF2, CCND2, PPP6R3, SMC5, FLT3, GNG4, BCL10, EOMES, TWIST1, FGF10, STX12, DOT1L, TICAM2, TAC1, UBXN11, FREM2, NUPR1, ARPC4, BCL6, CUL4A, GAPDH, CHI3L1, PRKG2, GRB2, DPYSL5, APOC2, MPC2, CBX8, BRD7, EIF1, VAV3, VASN, ARHGAP28, PLEC, CCDC13, IFNG, NAT10, YES1, IL1A, PPARG, KCNJ10, RYK, KCNE1, EIF4A3, RHBDF1, MAK, AZU1, NME1, VMP1, PKHD1, AXL, PARD3, FRMD8, CXCL12, MAPK9, RNF8, HYCC2, RAP1GAP, SULT1A2, HNF1B, SPDEF, EXOC3, CCDC141, NOTCH2, SLC25A12, ATP6AP2, PELI1, KIF5B, ARHGAP45, RBM3, FNBP1L, SLC45A1, RNF19B, PLXNB1, MKRN2, TLR2, FAM20C, NME8, NDUFAF2, GALNT17, SLC16A1, SCN2B, RPP14, IL13RA1, SSBP1, SPTSSA, ZAR1, CCNG1, RUVBL2, CNOT7, EFNA5, CETP, DHRS2, ITGB8, PPP2R1B, CSNK1A1, TBX2, CDKL3, PENK, CACNG4, CHRM5, JUNB, SNCB, TPH1, HEXB, EGFL7, GRIN1, NADSYN1, MYMX, CALM3, B3GALT9, CSNK2B, MAPK8IP1, TMPRSS6, EGR2, ATOH7, SLC2A5, MYOF, HDAC4, GNPTAB, SHANK2, NOP2, SLC26A6, MYO1C

Column: peerj-13-20467-s006.xlsx-c5_go_v2023_2_Hs_symbols-Unnamed_107
Genes (1412): RIPOR2, AURKB, SYNCRIP, KDR, GHR, FBN1, CDK6, PRKD1, KCNH6, BANP, MAP3K3, SPATA22, SLFN13, COL24A1, ENO1, RAB33B, SRD5A1, CX3CL1, DNAJB13, BMERB1, FIRRM, CHMP4A, CSTF1, SLC26A4, TIMP1, CLN8, TSC22D3, RAC1, PLCL1, LAP3, BAZ1B, EVI2B, GPD1, ZNF488, NR1D1, CD84, MAFG, MFN2, SOS1, BMP6, MEIKIN, DIO2, SELL, MYH6, STING1, ODAD4, FGF18, GRAMD2A, CSTA, BARHL1, CHMP4B, POLR3D, MAPK14, INTS13, YTHDF3, LBP, DNA2, ATXN7L3, BCS1L, UGCG, FITM2, FOSL1, RAD17, PPP1R15A, DNAI1, TPP1, TUBGCP2, CPNE5, TMEM11, SNW1, CXCL10, NLGN4X, DGKG, GNPTG, SRC, KCNIP1, EIPR1, DMD, GDPD1, NBL1, NEUROD1, RAB27A, ARMC8, CPSF2, SLC6A1, CD19, PTEN, S100A12, POU4F1, APOC3, SELENOK, GNAT1, DNMT3L, COX7A2, PRKAA1, MYH10, RALB, IL18, CLSTN3, RUVBL2, CROT, CCNK, NGFR, GAPVD1, C1QL1, IRF4, FAM13B, MYH7, DOK7, EPC1, CEP250, PVRIG, ITPKB, CSF1R, TGFA, CEACAM6, CFP, PRP4K, MUS81, CCDC32, NLRP12, COG7, RYR3, MRM1, DTNBP1, CAPN3, DOCK8, SDC4, PLAA, MKKS, GATM, SIRT6, DRD1, FGF19, HOXD10, TGFB1, CCL16, FADD, NFKBIZ, ZDHHC5, GSTP1, SLC25A23, MBTD1, BCL2L11, RPS5, L3MBTL1, TNXB, KLF1, ATP2C1, ZMIZ1, FUT7, TRIAP1, KAT8, STOX1, TARM1, HMGCS1, TMEM25, WASL, MYC, CCDC120, ARPC5, CASD1, TSC1, ITGA2, BRDT, DMTN, PDGFRA, CNBP, MIMS2, DNAJB12, OR2A1, NOLC1, CDK5RAP2, NCK2, ATP13A3, PCDHB15, PPIA, CTNNBIP1, EFNB3, ARX, FKBP1B, CD4, FRMD7, FCGR3A, ATP2A3, SP3, ADORA1, TCP1, APOE, MCRS1, FABP2, MICA, FPR2, TBX21, BHLHA15, CAMP, RDH10, PTK2, WNT3A, IFNA17, PRPH, FARSB, POLRMT, BST1, SLC11A1, COL3A1, C17orf75, CDC42EP3, CCDC39, BRCC3, FOXH1, PEX5, KLC1, PLEKHA3, UCHL5, FCN3, PMAIP1, MTA3, TOPBP1, CDC14C, HRG, ATG5, NHLH2, CREB3L1, TTBK1, ENC1, ECT2, MAVS, DHX9, PKDCC, FBN2, TBX1, STUB1, ITIH2, MID1IP1, B4GALT1, MAPK8IP3, PRDX2, RINT1, FKBP1A, OR8H3, ATP6V0B, SMAD7, PIKFYVE, P3R3URF, RASSF9, PPM1E, DLG1, PACSIN1, GALNT17, KCNK3, SLC35B2, GABRG1, NCBP2, CCN4, NCAPG2, RAB12, CHMP2A, FFAR2, TAF6, GH2, LSM8, MRPL24, NTRK1, CHCHD4, BAIAP3, MAPK8, FGFR2, C4BPA, CDIP1, GNAQ, ERBB4, SCN5A, CYLD, USP39, DDX11, LRP5, DEFA5, CHMP7, HEBP1, GADD45A, CHMP4C, CNST, MSL3, FCGR1A, TXNDC12, SRM, TRAPPC12, SLC26A3, IL7R, NCKAP1L, ITGBL1, SLC39A14, MAK, CLEC3B, BMPR1B, DGKD, SYNDIG1, SMAD2, TNFRSF19, CASP10, PCIF1, DMRTB1, USP25, PNPLA3, CX3CR1, IHO1, COLEC10, CHFR, GPATCH1, IFNA2, PEA15, CCDC38, RIPK3, PRMT8, CD300LF, AQP9, WNT3, MKS1, YWHAE, KLF7, MECR, EDF1, VTI1A, HIBADH, MTMR7, CAMKMT, HNF4G, JPH2, KRTAP10-8, GAPT, SUFU, TM4SF1, DCAF13, INHA, CORO1C, TLR3, CDHR5, TFAP2C, TAPBPL, METTL2B, IGF1R, PTPRT, ARHGAP5, KCNJ11, RBCK1, RPL35A, CHD2, RSAD2, TWIST1, PAQR7, RPGRIP1, AMPD3, CUL4B, PRR5, LRTM2, MACF1, IGF1, AUTS2, PPID, LIMA1, DDHD2, LMNA, CDC42, CRK, ASAH1, TYROBP, COBL, SCN4A, DYNC1LI2, BRD8, C1QTNF12, ACVRL1, SMARCD3, EMILIN1, FOXN4, PPP4C, EFNA3, NPM1, FGA, SHKBP1, HAP1, PIK3CA, SCN10A, PER1, KIF18A, RAB23, MAP3K2, CXCL13, GABARAPL2, CYC1, PLEKHB2, DDX17, RNF217, PRKCB, PTPRM, EBAG9, TAC3, TTC21B, FZD7, CDC20, DVL2, DRAXIN, SHISA6, SF1, WDR74, MYO1C, DCHS1, CXCR5, PPP3R2, FMR1, PTPRS, PITX2, ARL5C, ECE2, DCTN1, TRIP11, TMOD1, TRPM6, HOXC9, PTPRN, C14orf39, BAMBI, HAPLN2, OPCML, CUL3, PRKCD, DICER1, NR3C1, PLEKHF2, CDH4, TM9SF2, TAF9, AKR1C3, GAS2, SMAD4, OGT, FLCN, XRCC5, PELI2, MAP3K5, VPS35, RBPJ, RRM1, TH, SLC17A3, ZAR1L, C5AR1, FGFR1, CFHR4, CD3D, BARD1, MAPKAPK2, LIPA, OPTN, GALNT18, KAT5, RGS12, LIG4, RPL26, NPRL2, SLC22A6, DAB2, PLTP, CYP11A1, ARHGAP39, PGS1, RAPGEF1, NEU2, SPART, BUB3, KCNJ8, FLOT2, MYH14, CD247, MT3, SERPINC1, ELL3, USP5, SLC3A1, KCMF1, GSX2, PHKG2, TLR4, XCL2, RAC2, AQP2, CAMK2A, SRPRB, BCL9L, CA4, DLX4, PINX1, BUD31, LTBP3, MAFB, ATP7B, CD300A, KRT76, NAE1, KITLG, THRAP3, VEGFB, HIRA, CPAP, NPPA, MYOCD, GALNT1, TUBG1, MAPRE1, ARHGEF16, GRAMD1C, COX7B, CDK5R1, KCTD19, ARPC1A, STN1, CUL4A, VEPH1, KCND2, DKK4, DYRK1B, KCNJ4, SASS6, ARFIP1, FERMT2, LOXL2, METTL17, ZBTB7A, FIGNL1, RBP1, DFFB, DGKQ, LCA5L, JAK2, ATP5MGL, HFE, CAP1, PFKFB2, NCALD, GPER1, SLC36A2, CORO1A, CD74, MCM8, ATP13A2, DRD5, CRH, PARK7, SPO11, CYRIB, FCRL3, CLCN2, PPT1, TP63, DAW1, SLC4A2, FGB, TXNDC17, PTH1R, GGA3, OPN1LW, NUMBL, CLC, MMP8, HLX, PFN3, PWP1, EPPK1, FYN, C1QTNF3, SLC17A5, DAPK1, LARP4B, GAS6, BDH2, RPS19, TENT5A, CDADC1, KLF2, DLL4, SRPK3, PRMT7, SETD2, HTRA3, SPAG6, LRP8, NDUFS8, SYP, HLA-G, HERC2, GREM1, GAR1, LDLR, ARHGEF10, IL13, HEXIM2, MYH3, PIBF1, GIT1, FASLG, RGS11, LIPI, SHLD1, PLA2G6, TREM2, CLCA1, DHTKD1, CCL24, THBS4, CEMIP, ARNT, HMGB1, SEC14L1, KIT, ZBTB14, PPP2CA, ATP6V1D, HNRNPA0, BHLHE22, PHYH, MAST3, ERBB2, MGAT5B, BCAR3, TRIP4, BAX, PLPPR5, KLHL12, ASXL2, TMF1, F11R, ITGAV, SFRP2, RARA, NGEF, IFNG, CHKA, DCUN1D3, RNF126, MSH2, TPH2, CILP, CYP1B1, GAB1, ENPP4, GPLD1, KCND3, CDC14A, FN1, KCNQ2, SNAP23, F12, CNTN6, H2AJ, SEMA4B, VPS11, FZD4, PA2G4, ORMDL3, EGLN1, ING1, ERCC6, PRCP, NR1H2, EAF2, SLC4A5, CACNA1A, LILRB2, JAK3, TARDBP, CAMSAP2, DDI2, UBE2K, NR2F2, PRKACA, CHRNA7, KCNA1, EPHA3, RBP4, DDB1, LHCGR, NKX2-1, FNIP1, PRDM9, SPG7, RBM4, CACNG8, EXOSC1, RETNLB, OCRL, PLXNB2, MAGEL2, LTBP2, CCL21, MYH9, IMPDH1, RHBDF2, DNAJC16, AQP11, BCL2, IL12B, HIF1A, GSK3A, CCDC47, RAP1A, CACTIN, CCDC88B, NUBP2, PLA2G2D, ZDHHC15, COX16, RAB7A, IFNA16, GRIN1, CD86, GRIA1, RAC3, SLCO1B1, SLAMF8, HLA-DPA1, GHSR, NMUR2, PDE5A, GPD1L, LILRB4, DNMT1, ATRX, GBA1, CARTPT, MAPK3, BAIAP2L2, INSR, DAAM2, LSM14A, E2F4, YEATS4, SLC38A1, NUCLEOLIN, SNCA, LRBA, PDK1, TNFSF11, PGK1, PMEL, GBX2, CCDC170, SPAG16, YTHDF1, SAMD1, RNF31, CEACAM21, KIF27, DLC1, TCF7L2, DISC1, EXOC1, ATP8A1, CEP83, NSMCE2, MRPS34, PLS1, FXYD3, AKR1C1, SPINK1, BCCIP, PPARA, TGFB2, DGKE, SNX18, SLC16A3, KIF3B, RAD51B, ATP5MJ, SOCS5, SLC25A26, USP33, PIK3R1, GZMB, FKBP2, SMARCB1, ATF4, SPI1, NOS3, HNRNPA3, PAX8, CLEC4D, SUN1, NOTCH1, NOP53, SLAMF1, CFTR, HLA-DQB1, KDF1, DNAAF4, FMNL3, SLAMF6, ANGPTL3, NDUFA7, PITPNC1, COL9A3, TLCD3B, MAD1L1, CCL2, TNF, MDH1, SOX9, TNNI3, SDHB, ATPSCKMT, THPO, CHRNA3, CNTROB, KIAA1614, MKRN3, SLC25A13, ZBTB16, LTF, GCSAM, NNT, PCCA, CBFB, GRIN2A, SLC4A8, OOEP, HOXA7, AZIN1, PCDHA7, INSRR, KIF24, HNF4A, ING2, RASAL1, DPAGT1, CCNT1, TSHZ3, SERPINA5, TNFSF18, ZNF675, SLC25A17, NME2, ALPL, LRRC7, HAND2, CCL19, TRH, LAPTM5, CCNE2, RNF8, EFNA1, CLU, CENPO, MECP2, GOLT1A, IL1B, MYH4, GPR15, ATP2B2, RELCH, PABIR1, NOB1, C10orf90, RPL19, IL21R, CARD11, CDKN1A, CD9, TRABD2A, JAGN1, RO60, CTNNB1, PHF19, SLC6A14, NDUFS3, CLPP, COL4A5, ITGA3, GAPDH, STAMBP, ARAP3, NDP, ANKRD54, MEGF8, EML5, CDKL5, SEMA3A, TAP2, FANCA, GPR183, MAP2K6, IFITM1, IL1RAPL1, KHDRBS1, PLK1, TNFAIP3, ATR, CTSD, KDM2A, BMP2, NEDD4L, ADCY9, MYO1B, SUPT6H, CLDN10, PLCB4, HSPA13, STX1B, HMX2, FNTA, CD24, HDAC5, HYAL1, DSEL, LRRC8A, PYDC2, PSMD9, SLC2A2, FSD1, RANBP17, RAB29, F2RL1, SORL1, LMOD2, ZDHHC2, RBM38, SERINC5, SMARCC2, INHBB, SHMT1, NXF1, PTPRU, CD81, POLE4, SKAP1, LMOD3, BCOR, SMO, PYHIN1, FBXO7, IL6R, RNF207, CD96, KCNT1, CALCA, VCP, POM121C, CIITA, RB1CC1, PARD3B, SLC45A2, MCM5, SMARCE1, NOD2, CEP295, YPEL3, CEP135, MARCHF7, S100A9, GABRP, MNT, CD28, MYO6, MTNR1B, EP300, CENPC, RBBP6, MAT2B, SLC27A4, PTGS2, AQP1, HBD, CACNG7, PPARGC1A, FGF3, CPEB3, OAS3, IFT74, IFNB1, CPTP, ATF5, ITGB2, TYW2, WNT11, CCT8, CRYBA2, LCE5A, SLC46A1, CCDC117, PAFAH1B1, EIF4G1, RAB2B, NEU3, RRP7A, GNB5, TBC1D31, ATG9B, GAK, HEXA, GIPC1, FLT1, PSMD10, INCENP, EPX, LRP2, NDUFA13, SHANK3, PRKRA, FBXO5, STIL, LGR5, COL4A3, CCKBR, PTPN1, ATP7A, EGFR, COL18A1, ASCL2, RPP21, ECI1, SPRED1, HAND1, UBXN2A, PDPK1, PIM1, TLR7, ZNF385A, PKP2, NKX2-6, ST6GAL2, BAD, GJB2, DDIT3, CSAG1, CTSK, H2AX, CACNA2D2, ULK1, NTNG2, PLEC, TFAP2B, HOXA1, CASP7, LGALS9, TERF1, ALOX5, TCAP, SLC12A9, TYSND1, ARL6IP5, CD34, CORO2B, NR2E1, SCN8A, DTNB, MTMR2, CDCA8, DPF1, FSHB, BRMS1, PIK3R2, HLA-DQB2, MISP, DGCR8, SLC5A5, TBX5, LZTS2, IGFBP5, CYB5B, SMPD4, BGLAP, FOXO6, BRAF, RAB1A, IL13RA2, BATF2, ARHGAP29, GPAM, GGT1, EIF4E, WDR45B, SPTSSB, FBXL13, GRK1, C3, DYNC1LI1, NAGA, DRD2, DKC1, PRKN, MRPS35, CSPG5, CDC25B, BAK1, CDK19, BECN1, TRIB3, WNT7A, KCNA5, HDDC3, MAML1, B3GAT1, SIRT1, LARP1, TNFRSF11B, CADPS, MYLK, RPS27L, SLC24A2, FYB1, ATP6AP1, P2RY1, SRF, BMI1, POU3F1, BNIP3, CD164, FYB2, CCDC88A, HMOX1, EMG1, PEX12, SPTB, EYA1, CTPS1, NDUFB7, NOG, DTD1, TP53INP1, HBB, KMT5C, BMAL1, SNU13, SLC36A1, KCNIP2, CRTAM, CNOT1, TRPM4, CCND3, H4C13, CCNO, WDFY3, RASA1, ASZ1, MYOC, TIMM23B, EFNB2, HOOK3, GIMAP5, EREG, CRYZL2P-SEC16B, UBQLN1, CPQ, CCAR1, ELP2, TRIB2, DHFR, IMPG1, ZNF35, RACGAP1, ILK, MAPKAP1, EIF1AX, HTR2B, LOX, VCAM1, MTIF3, BMPR1A, UGT1A4, NAMPT, PSMC3, PKD2, IHH, CALR, SHC1, OR12D3, TNFRSF8, TTC8, EPG5, C1QTNF1, PTAFR, IL12RB1, PKD1, NPAS4, RPS3, CDKN2A, ATP9A, HEPH, CYP8B1, CHD7, MAP3K13, RAP2B, LCN12, IL6, GPNMB, CACUL1, KANK2, HADHB, NUP62, AWAT2, NDUFS2, GSN, ESAM, NSD1, NLGN2, GNG5, ITGB6, MED1, CEBPA, PLIN3, FOXK2, CDC25A, CLDN1, IRF3, BBS5, MUL1, IGF2BP1, EPHA5, NEK2, SOX4, ELAVL4, CTSG, KDM4A, LEF1, VAMP3, GLRA1, NEK6, C2CD3, CHRM3, TENM4, SLC17A6, DNAJC13, NWD1, IFI6, GARS1, CDYL, NRAS, GLP2R, NHERF1, PARD3, SUV39H1, CCDC28B, EXT2, NKX3-1, IGF2, CSNK2A2, PTGR2, IL4, TRIB1, SYK, CRLF3, SLC26A5, DIAPH1, GATA3, BHLHA9, CYFIP2, OSMR, JUNB, CHST11, SYT1, CST11, CHRNB2, GSDME, GUCY1A2, TOM1, LAPTM4B, FABP5, PLA2G2C, CALD1, FLNA, PEX19, CHRFAM7A, HRH1, FSTL1, NOS1AP, LNPEP, RNASE6, AXIN2, DDX5, CLDN5, SLC27A3, CHRM1, AURKAIP1, FBXO31, KIF1C, CASP4, KCNC1, IL18R1, MICALL2, GRHL2, FOSL2, EPHA8, LYN, EMD, PARP2, CDY1B, DDX60, IFT172, RNASE8, DHCR24, DND1, NUMB, ASPDH, PITPNM1, PLA2G1B, ERC2, S100A10, CCL3, VNN1, SNAP25, SERPINE1, PPARG, LPCAT2, UCN, SGTB, SMC6, VCPIP1, RBMX, SEMA7A, BBX, GNAT2, KCNG1, ASIC1, GJD4, CD248, DOCK10, STX16, LHFPL4, DENND2B, C19orf12, SCGB2A1, FGF8, GSK3B, GRIPAP1, TRPV4, MEN1, TRAPPC1, SSNA1, HDAC6, TBX2, MARK3, CRB3, SKOR2, CDK14, TRAF3IP3, FOXO3, PCOLCE2, ATF7IP, GATA4, CHEK2, CHMP3, PPM1A, TUSC2, IL2, LRRN1, ITGA5, SEMA3B, GLIPR2, PTF1A, F2RL2, CYP2R1, HERC1, PDCD4, ATP6V0A1, RET, CD3G, LIME1, TOR1A, RAB7B, NOTUM, THY1, CFAP69, BRD4, KLHL2, ATP4A, NEUROD4, RPL7A, CDC37, CHRNA10, TAF7, OR13D1, TRMT11, BATF, CATSPER4, NDUFAB1, JADE1, CXXC5, RELN, COL8A2, WNT4, GDNF, ALG3, LRRK2, RNF167, KAT2B, NIT1, SEC24B, PYDC1, SPACA7, CCN3, SUMO4, ARL6IP1, SULT1A3, SGCB, CD27, RIPK2, CARD9, BPY2B, SLC12A1, MYH11, TBR1, RARRES2, SMAD3
